Paper: PMC4219701
Gene lists read by software from the paper's tables and supplementary files (Rummagene). Names were converted to human gene symbols, whatever the organism studied; row order is not kept.

Column: pone.0111082.s008.xlsx-Table_S3-Unnamed_1
Caption: Figure S5 and **Table S3**  The gene set apllied in Figure S5 (573 probes).(XLSX)  Click here for additional data file
Genes (400): SERPING1, NME3, ESYT1, CAV2, DYNC2I1, G6PD, GRHPR, ACACB, KCTD1, ZSWIM7, PEBP1, TRA2B, TMEM44, TMEM9, ALKBH7, STYK1, CLU, SEC24D, USP45, GPAM, LRMDA, DEMA1, H1-0, RBM3, ARMCX6, GOLGA8A, LOXL4, JAG1, SMC3, PSMD10, ITM2A, C12orf75, ARL4A, TM7SF2, DHCR24, SEC61G, WT1, HECTD4, WDR46, PMVK, UAP1, HBEGF, GALNT10, YIPF2, ABHD14A, SRGN, RCAN3, CORO2A, RHOBTB3, DEPDC7, CLDN10, CDKN1C, BNIP3, PRRG1, ASS1, SELENOI, RAB7B, GRIP1, DUSP10, MORN2, TAF1D, MYDGF, GPI, PDIA6, CD47, AK4, CALR, SYNE3, DPY19L2, TM7SF3, OLFML2B, DARS1, PDIA5, LGALS3, KDSR, CDC14B, MTO1, LSM5, OSBPL5, CD96, HIPK2, RASAL2, SLC24A3, CD99, CFAP20, CDC42BPB, EMID1, LTK, ARHGAP31, KCNN4, RDH11, ZNF649, MRPL43, TRIM14, PRICKLE1, RAB27A, MARCHF3, NR1H3, MSRB3, KRT18, CLEC11A, VCL, UBE2G2, MT1X, ZNF785, POGLUT1, FAM50B, ZDHHC13, ARMCX3, RPS6KA2, BSCL2, PRTN3, ATF6B, TTC7A, JADE1, HMGB3, ATAD2, ALYREF, COL27A1, ZNF512B, ETV6, FZD2, GPT2, RPN2, TUBB6, NPTX2, MYB, ABTB3, SLC38A6, MAGED2, IGFBP7, CPA3, ZNF3, GKAP1, GLT8D1, UNC119B, WWOX, BRF2, ANXA4, DDX49, SLC26A2, SLC22A16, ERG28, C12orf57, FBRSL1, RNASE4, STAP1, SH2D1A, PIAS3, TMEM220, FSCN1, PXDN, IER3IP1, ZKSCAN7, KAT6B, CNPY2, GSTZ1, ATP5MC3, PRG2, PAPSS2, FUS, CD99L2, FAM89A, MSRA, UXS1, KCTD15, PCYT2, MT1F, FDX1, ARHGEF7, RETREG1, TMEM129, MRPL57, ZCRB1, PAFAH2, SERPINF1, LTV1, MTRFR, CD68, FKBP2, GRB10, COCH, ZNF555, TGIF1, TMED3, RFLNB, TAF6L, MANF, SKIC8, PON2, GPATCH2, EFEMP2, POMT1, NID1, PAXBP1, LUC7L, HYLS1, NAALADL1, SMIM19, HSPG2, ADAMTS2, UGCG, RGS1, LIMA1, PAQR8, PCYOX1, MTCL1, ANTKMT, HS3ST3B1, CPNE3, RRAS2, ATP7B, IGFBP2, CCDC107, CASP6, MT1G, SSR4, LARP1B, MGST1, LTA4H, STAR, FAM114A1, JUN, SSBP2, HGF, GALNT2, AIF1L, SMC5, COMT, PRODH, DCAF7, LRP11, CHST13, NUCB2, LDLRAD4, ZNF326, SPATC1L, MSANTD3, PRXL2C, CD9, TMEM17, SLC33A1, NDUFC2, FKBP7, ITM2C, PKM, PDIA4, SPNS3, URI1, DDOST, BCR, SOCS7, BEND6, CALML4, SLITRK4, DRC9, ICA1L, CNTRL, CYP2E1, MRAS, RGL4, GAS2L1, PAPLN, PCBD2, ARHGAP23, SEMA4C, TBC1D32, ANKRD35, SLA2, DNAAF2, IFFO2, UHMK1, IFT43, MRC2, P2RY8, NCLN, CD59, C1orf174, TSEN54, SAP30, HSP90B1, HSPA5, BSPRY, RETN, LAMC1, SDF2L1, TTC8, MCPH1, PIEZO1, CIDEB, DYNC2LI1, MUC19, MAGT1, CLN8, BLTP1, SLC35E1, PRADC1, SNRPN, C9orf43, PURA, NRXN2, ADA2, CPAP, RTKN, PDIA3, ERGIC3, FBN1, SCCPDH, TBC1D24, B3GLCT, DENND2D, STAB1, PPIB, AR, OSTC, MXRA7, ABCA13, CDK2AP1, PYROXD2, MYO9A, ZG16B, SEC16B, DPY19L1, FER, CTH, HTRA3, RUFY3, TENT5C, RAB13, IKBKE, CRAT, FAHD1, PMS1, HENMT1, CTSW, KCNQ5, POLE3, EPDR1, RPUSD3, PLPP3, CAV1, CRELD2, KIZ, TMIGD2, TCEAL4, SRP72, LIPT1, DNAJB11, ARL16, SIAE, PDCD4, IFT52, BRD3OS, BAG4, SLC39A3, ARMCX4, CRTAP, SLC14A1, CAMLG, OTULINL, CHD7, AMPD3, PSMB2, ADPRH, DACH1, CCDC169, DPP7, NUTF2, PTCD3, SLC25A29, AK9, MMP2, GNA15, DSTN, SPIN4, PREPL, ERLEC1, BAHCC1, ARMH1, CCND2, SNTB1, SLC39A8, LPAR4, UMODL1, ZNRF1, CMPK1, OBSL1, ZNF804A, PTGDS, F3, DLG5, PTPN14, SMARCA1, ATRAID, MLEC, TCEA3, ATF4, DDAH2, SECISBP2L, A1BG
